Paper: PMC7066795
Gene lists read by software from the paper's tables and supplementary files (Rummagene). Names were converted to human gene symbols, whatever the organism studied; row order is not kept.

Column: ofaa062_suppl_supplementary_material.docx-1-Cytokine_and_chemokine
Caption: were collected from the patient into two 5-mL tubes at different time points (see **Supplementary Table 1**)  Click here for additional data file
Genes (12): IL15, IL17A, IL4, IL13, IL6, IL5, IL22, IL2, IL10, IL18, IL9, IL27
